Paper: PMC7277112
Source: Rummagene, which extracts columns of genes from supplementary tables. Genes are given as human symbols even where the study used another organism, and not in the table's order.

Column: biomolecules-10-00702.nxml--Disease
Caption: and, in some of these, beneficial effects have been observed by modulating NRF2 signaling (**Table 1**)  Table summarizing findings on antioxidant drugs/NRF2-activating compounds and their main effects in DNA repeat expansion disordersFASBMAHDSCA1SCA3SCA17DM1
Genes (6): HTT, ATXN1, TBP, DMPK, ATXN3, AR
